Paper: PMC8579834
Source: Rummagene, which extracts columns of genes from supplementary tables. Genes are given as human symbols even where the study used another organism, and not in the table's order.

Column: v1.xml-Table_1-Gene
Genes (18): PTPN11, TNNC1, RAF1, MYL3, JPH2, MYBPC3, GAA, TNNT2, PRKAG2, MYH7, GLA, ACTC1, FXN, MYL2, TPM1, TNNI3, LAMP2, TTN

Column: v1.xml-Table_2-Gene
Genes (18): ACTN2, CPT2, EMD, TNNT2, TTN, DMD, MYH7, BAG3, RBM20, LMNA, PLN, MYBPC3, MYH6, FLNC, JPH2, TNNI3, TPM1, CRYAB

Column: v1.xml-Table_3-Gene
Genes (9): PKP2, DES, LMNA, DSC2, JUP, DSP, PLN, DSG2, TMEM43

Column: v1.xml-Table_4-Gene
Genes (8): MYBPC3, ACTN2, LDB3, TPM1, TNNT2, MYH7, TTN, ACTC1

Column: v1.xml-Table_5-Gene
Genes (8): MYBPC3, TTN, MYH7, FLNC, TNNI3, TNNT2, ACTC1, TNNC1
